Paper: PMC4092216
Gene lists read by software from the paper's tables and supplementary files (Rummagene). Names were converted to human gene symbols, whatever the organism studied; row order is not kept.

Column: 12864_2014_Article_6218.pdf-4-Unnamed_0
Genes (8): SLC38A2, SLC25A6, ATP7A, LY75, HPS5, DNAJC12, GTF2H1, VPS26C
